Source: Rummagene, which extracts columns of genes from supplementary tables. Genes are given as human symbols even where the study used another organism, and not in the table's order.

Genes (393): SFPQ, ZNF384, PTK6, ATR, NCOR1, SSX1, KAT6B, RPL10, C3, BRCA1, DAXX, KDM5A, ANK1, PAX3, PCM1, ESR1, BCR, LIFR, PRKCB, PRPF4, NACA, NCOR2, ACVR1, PER1, MAP2K4, MTCP1, NCOA1, APC, KAT6A, CSF3R, HSP90AA1, CHST1, FAM47C, TRAF7, DDR2, MITF, CDH10, CER1, FGFR4, ERCC2, MSH6, PAX7, RNF2, CD2, RHOH, ERC1, ETV5, TNFRSF17, ZCCHC8, RCC2, FLT4, WWTR1, CYP2C8, FAT3, MT3, RIN2, ETV1, IDH1, CDC7, KLK2, OXR1, RSPO3, MAX, ETNK1, ROBO2, TENT5C, SI, MGA, MNX1, TPM3, STIL, ARHGEF1, POU5F1, YOD1, FAM131B, STK11, USP8, EZR, SGK1, RPN1, ZNF429, BTK, SLC34A2, DUX4, FANCD2, PDC, AFF3, CIC, SF3B1, DCC, CDKN1A, FGFR2, TAL1, CLP1, CARD11, CTNNB1, TAF1, CNOT3, RLF, HNRNPA2B1, ARC, SMAD2, BCL2L1, PPP2R1A, CDKN2A, HOXC11, PTPN6, CD209, TRIM33, KIAA1549, ALB, RET, GNA11, MAF, BCL3, MUC4, COL2A1, FHIT, EGFR, EIF3E, ID3, CDH11, MYH11, HOXA1, RARA, HOXA13, CUL3, IK, PPP6C, PC, TH, BCL11A, DDX6, BUB1, MED1, MPL, APOBEC3B, TCP1, B2M, RUNX1T1, ZNF331, NOTCH1, AK2, MUC16, CDC73, ATP1A1, AKT3, SUZ12, FSTL3, AK1, PMS1, FLCN, PARG, ZBTB16, HR, RUNX1, LARP4, FAM135B, PDGFRA, ERG, KMT2A, NCOA4, MYH1, CD74, XPA, CSF1, IKZF1, CR1, TNN, KMT2D, AFDN, ATP2B3, NFE2L2, TEC, GOPC, NIN, ZMYM3, AXIN1, FGFR3, SFRP4, DNM2, ARNT, ALK, VAV1, MB, NOTCH2, TCL1A, MUTYH, PMS2, TF, POLD1, SP1, TNF, USP6, F2, SMAD4, SMAD3, PRCC, IL6ST, FEV, TAF15, EXT1, GATA1, SS18L1, PLCG1, BRD3, EIF4A2, CALR, CHD7, NUTM2A, WNK2, TPR, FANCE, PAFAH1B2, HSP90AB1, SRC, C5, KIT, FAT4, CTNNA2, ERCC4, HRAS, CD28, KDM6A, HLA-A, MYOD1, CLTC, LSM14A, TRIM2, HOXA11, THRAP3, NKX2-1, CNTRL, RGS7, H3-3B, HOXD13, ABI1, RABEP1, LARP4B, TCF12, LAT, ACSL6, PDGFB, TP63, TG, TNFRSF14, CUX1, FAH, WAS, RALGDS, FBLN2, KL, RPL22, CAMTA1, TFRC, CLIP1, SP8, PPFIBP1, GRIN2A, WWP2, SEPTIN6, PICALM, PTPRK, HIP1, PBRM1, ARID1B, NR4A3, PAX8, SALL4, SEPTIN5, NUTM1, RGPD3, CANT1, MT2A, CA2, STAG2, LMO1, CIITA, CEP43, RD3, GATA2, CNTNAP2, STAT5B, PPARG, VTI1A, ID2, NUP98, CEP89, ZNF3, PIK3CB, PTPRB, SYK, CA4, ZNF479, MDM2, DCAF12L2, CRTC3, MDM4, MSI2, SDC4, FOXR1, IL21, KMT2C, DCTN1, CTNND2, GAS7, RAD21, BARD1, ERCC5, GATA3, S100A7, MLF1, NBN, TAL2, FOXO4, CARS1, SND1, RMI2, EPHA7, BCL2, LZTR1, GOLGA5, MECOM, NTRK3, COL1A1, F7, SDHC, MUC1, SPECC1, CDK12, CD79B, ACSL3, CRTC1, CASP8, MSN, H3C2, MLLT6, AXIN2, ZNRF3, POLQ, RAN, ISX, BCL7A, KTN1, ARID2, FBL, CDK1, NFATC2, PHOX2B, TERT, DROSHA, ID1, CCR7, FLT3, SUFU, FCRL4, ELF3, ATIC, F12, CSMD3, MALT1, ARHGAP5, WT1, NCKIPSD, CNBD1, GNAS, CRLF2, TRIM27, HOXD1, ZNF521, KRAS, RHO, AK3, RDM1, DRG1, ZBTB1, BCL6, EPAS1, SRGAP3, NTRK1, FUS, ELL, ZNF2, TFEB, PRPF40B, IL6, PRDM16, MYH9, FBXO11, DCD, CYSLTR2, DDX5, TPM4
Column: 41525_2021_229_MOESM2_ESM.xlsx-Supplementary_Data_1n-Unnamed_15
Caption: Table **1**  Supplementary Data 1

Genes (698): PMS2, F2, ERBB3, EZH2, PAX7, LSM14A, EWSR1, TK1, CDKN1B, AXIN1, ETNK1, GATA2, XPO1, MNX1, SBDS, FGFR3, ZRSR2, PALB2, ZFHX3, MDM4, FLT3, MAP2K1, MYCL, COL2A1, DDB2, MALT1, KDR, CDKN2A, COL3A1, NF2, PSD, TNK1, TNFAIP3, NUP98, GOLGA5, KIF5B, HIP1, CIC, ALDH2, STRN, CREB3, KAT6B, PTPRK, UBP1, TMPRSS2, PCM1, POLG, OXR1, NUP214, PCBP1, ZBTB16, MTOR, CTNND2, SMC1A, CD79B, BRD3, GC, ZEB1, JAK1, POU2AF1, ELK4, KEAP1, GK, TNN, LPP, CSMD3, NTRK1, TENT5C, CHD4, NT5C2, PBX1, ARHGEF1, PIK3CA, SOX2, ZNF2, PPARG, ZNF429, ATF1, ARHGEF12, NCOA1, LASP1, CIITA, NSD1, NUTM2A, NBEA, TCF12, PIM1, IL21R, CUX1, MSN, MET, RUNX1, POLE, HSP90AB1, SGK1, PTPN13, HOXA1, SIRPA, PF4, ERBB4, ZBTB1, GPC3, COL1A1, ALK, GAS7, PRPF40B, DCAF12L2, TGFBR2, PTPN6, TBX3, SKI, ATRX, CA4, SALL4, RIN2, EZR, RCC2, ATIC, FLNA, KDM5A, BCL2L12, ARID2, LRP1B, DAXX, MLLT1, IL7R, ACVR1, NBN, PREX2, IL6ST, RP1, AKT1, CD2, THRA, LRIG3, TSC1, ARID1A, ACVR2A, JAK3, USP8, SP6, ITK, PAX5, FAM135B, NCKIPSD, TRIM33, TERT, RAF1, PPFIBP1, EN1, NTHL1, CHD2, EML4, CTNND1, DDX5, NFE2, TRRAP, P2RY8, ATM, CEP43, TFG, TCEA1, CEP89, MB21D2, CNTRL, DDX1, MAP3K1, PRPF4, SLC34A2, STAT5B, MYO5A, FAT4, FANCG, CTNNA2, TF, KMT2C, JAK2, PLCG1, GRM3, MMUT, BCL2L1, USP6, GLI1, DDX10, EPHA3, ABL1, UBR5, C7, BMPR1A, EIF3E, RAP1GDS1, PC, BRIP1, KLF4, NAB2, WWTR1, MUC1, CDH11, FCRL4, NOTCH2, SPEN, RANBP2, WWP2, PDE4DIP, SI, CDK6, MLLT6, DNAJB1, PRDM16, PLAG1, FKBP9, WRN, CARS1, CYLD, MAF, MAFB, MEN1, TLX3, IKZF1, CD274, ZMYM3, TRAF7, CHST1, KDSR, NTRK3, CDC73, MYH9, EP300, C6, CBFB, FLI1, SHTN1, TCF7, SMO, IRS4, DDX6, RSPO3, ELF3, BCORL1, FLCN, GATA3, ITGAV, MECOM, CNOT3, F12, CHST11, PDGFRB, KIT, STAG1, ACSL6, ZNF19, FUS, MTA1, CDKN2C, FOXA1, CER1, CTCF, CDK1, CARD11, CCND1, GRIN2A, RGPD3, SS18, MUTYH, BCL11B, HNF1A, SETD2, TFE3, APOBEC3B, RUNX1T1, GATA1, RECQL, TFEB, PPP2R1A, QKI, FUBP1, RNF213, SP1, ZNF331, HOXA13, IDH2, DDR2, ABL2, BRCA1, ATP1A1, PAX8, NSD2, AKT3, AKT2, MSH2, RECQL4, RABEP1, EGFR, SMARCD1, NCOA4, FLT4, FOXL2, F7, PWWP2A, XPC, DDX3X, ECT2L, FANCF, SDHB, AK2, PICALM, TET2, MGA, SFPQ, CUL3, RMI2, TH, AIP, ARID1B, WNK2, BCL9L, EPAS1, MTCP1, LMO1, LARP4B, CANT1, PIK3R1, CD7, SETBP1, ARC, BCL9, LMNA, SFRP4, RD3, SRGAP3, PMS1, BCL6, RGS7, CLIP1, MAP2K2, IRF4, BRCA2, CREB3L2, CACNA1D, RPL10, LZTR1, POT1, ARHGAP5, ACKR3, ERBB2, PTK6, PPP6C, FCGR2B, FGFR1, FOXO4, CREB3L1, DEK, LCP1, TCF3, FBXO11, RAD21, FST, PPM1D, CDC7, CXCR4, MN1, FAT3, ARNT, IKBKB, EBP, MLLT10, FBL, DICER1, CSF1R, BCL2, BUB1, TOP1, NFKBIE, SDC4, PTPRT, ETV1, POLD1, ESR1, MLH1, NF1, GNA11, AKAP9, DCAF12, BCL3, CYSLTR2, CREB1, SH2B3, ALB, DCTN1, BUB1B, MED1, AXIN2, ISX, ASXL2, ZNRF3, CBL, CEBPA, TAF15, C3, PARG, LARP4, PRCC, DCC, AMER1, MRTFA, PRKAR1A, CREBBP, MYH1, CSF3R, TPR, MLLT3, TAF1, FNBP1, MITF, RARA, GOPC, SP8, HOXD13, WT1, GMPS, MSH6, PRDM1, CCDC6, ETV6, TBP, ANK1, KAT6A, TBL1X, ASXL1, RNF43, GNAS, TSC2, FANCA, HEY1, PTPN11, MAP2, KNL1, EPS15, ZNF521, PRRX1, FEN1, NOTCH1, POLQ, SRC, MDM2, CCR4, ELL, RET, BCLAF1, ERG, SEPTIN9, CD79A, STAT3, LIFR, CRTC1, BCR, BMP5, CCR7, CSF3, STK11, PTPRC, SS18L1, CDK4, CRTC3, FANCC, CRNKL1, MYH11, SND1, TFRC, FAH, KNSTRN, F5, C5, ELN, CHD7, ZNF384, PBRM1, SEPTIN5, MPL, TCF7L2, MUC4, CR1, SH3GL1, RHO, FGFR4, HIC2, BAP1, NT5C, SF3B1, STAG2, FBXW7, MYB, ZNF479, CHIC2, FBLN2, FIP1L1, FGFR2, ROBO2, PAX3, KCNJ5, NR4A3, SEPTIN6, PABPC1, AR, FANCE, RLF, IL2, CBLB, BRD4, BLM, CCNB1IP1, GPHN, AFF4, TRIM2, FH, CNBD1, TNC, PTPRB, PDGFRA, TMEM127, ACSL3, KL, TBXT, APC, ZCCHC8, TRIM24, HOXA11, KLK2, TG, TFPT, LCK, PTPN1, TP63, RB1, HLF, DNM2, ERC1, TLX1, PRDM2, CCND2, TET1, WIF1, PRKCB, NFATC2, ASPSCR1, KDM6A, NRG1, HSP90AA1, CNTNAP2, SMARCB1, CDH17, FES, NUTM1, NCOR1, NFE2L2, SMAD4, BCL11A, SMAD2, EPHA7, LMO2, ELF4, ZNF3, A1CF, ARAF, FOXO3, ATP2B3, AK3, NUMA1, TRIP11, TP53, RALGDS, OLIG2, RPN1, SUFU, NONO, TRIM3, TPM3, BTK, BCL7A, KIAA1549, ROS1, HOOK3, STAT6, EXT1, CDH1, POU5F1, SYK, SLC45A3, CCNC, SSX1, LHFPL6, ETV5, SMAD3, SPECC1, MYD88, CDH10, DROSHA, MYOD1, TSHR, HR, CDK12, PRKACA, TEC, TPM4, RBM10, PIK3CB, HLA-A, FIBP, DNMT3A, PDE4D, SF1, CDX2, IK, STIL, CSF1, PHOX2B, CP, FAT1, SDHA, NCOA2, ERCC3, AMT, FOXP1, THRAP3, NUTM2B, KMT2A, PAFAH1B2, NDRG1, EBF1, ERCC2, VAV1, WDCP, HOXA9, PTCH1, SMARCA4, AFDN, ECT2, CLTC, HNRNPA2B1, LRP1, MED12, MAP3K13, HOXC11, CHEK2, CASP8, AFF1, CAMTA1, EXT2, NFKB2, KAT7, CBLC, LAT, PML, PDGFB, RSF1, HIF1A, KMT2D, NCOR2, BRAF, FAM47C, ATR, PRF1, AFF3, NKX2-1, PER1, ARHGAP26, NSD3, MUC16, CLTCL1, MYC, TAL1, TAT, GNAQ, PDCD1, WAS, NIN, TNFRSF17, FANCD2, KDM5C, CBFA2T3, ABI1, TRIM27, RBM15, KTN1, MAML2, BIRC6, EGF, ERCC5, APOB, BCOR, CA2, DGCR8, CRLF2, ERCC4, FAM131B, IST1, ETV4, UTY
Column: 41525_2021_229_MOESM2_ESM.xlsx-Supplementary_Data_1n-Unnamed_18
Caption: Table **1**  Supplementary Data 1

Genes (822): BCL6, NPM1, NCOA1, TNF, ZBTB1, MLLT6, EWSR1, PDGFRA, ETNK1, SPECC1, RNF4, TENT5C, TSHR, ANK1, TAT, GNA11, CARD11, SMARCD1, LRP1B, MUC4, RABEP1, RECQL4, EML4, MAP2K1, ELF4, ACVR1, IL2, RP1, IL6, GRM3, SMC1A, CDX2, ZBTB16, PTPN1, WT1, HIC2, MLH1, NBN, ZNF3, BAP1, MYD88, RBM10, FEN1, FANCG, PLCG1, TBX3, KDSR, RECQL, STK11, FLT3, CYLD, STAG1, PPM1D, PWWP2A, DDX5, TNN, CBLC, HOXC13, MAP3K13, GPHN, AFF4, F5, FES, ACKR3, MITF, SP6, EP300, COL1A1, LMO2, PLAG1, SH3GL1, CCNC, FIBP, PBX1, MECOM, ERG, CP, AMER1, HR, HOXC11, FLI1, PTEN, FCRL4, PDGFB, SRC, NR4A3, ERBB4, ZCCHC8, JUN, DDB2, FLT4, DDR2, BCL10, ZFHX3, MN1, WDCP, TCL1A, PDE4D, AMT, FSTL3, MLLT10, TF, MLLT11, GOLGA5, MED12, TGFBR2, NUP214, F12, CDH10, LCP1, MDM2, APC, KDM5A, TPM3, CD274, MUC16, FOXO1, TK1, RAD51, JAK1, FOXA1, RSPO3, RMI2, SRGAP3, HERPUD1, LARP4, POLD1, COL2A1, DCC, ABI1, LPP, GATA2, RNF43, ETV5, CHST11, IL7R, AIP, CA1, UBP1, SMAD3, TMEM127, UBR5, BRD4, ZNF479, IRS4, POT1, AKAP9, SDHD, FAT1, ETV6, TET2, IL21R, WWP2, FEV, CUL3, H3-3A, ROS1, CA4, SDHB, RHOA, TCF7, LSM1, GNAQ, CNBD1, PTCH1, CCNB1, CNBP, NDRG1, ATRX, EPAS1, LHFPL6, CLTCL1, SET, RPL10, FANCF, TPR, IDH2, LASP1, CIC, BCL9, FOXR1, KLK2, FANCA, PRDM16, PIERCE2, CS, MRTFA, PBRM1, STRN, ARID2, SUZ12, ACSL3, SND1, ITGAV, LMO1, FAS, ID3, MYO5A, ERBB3, PML, DEK, TCF12, PREX2, OLIG2, LARP4B, PDGFRB, CAMTA1, FAM135B, DCAF12L2, ARHGEF1, CTCF, HNF1A, CBFB, FKBP9, CLP1, TBXT, LEF1, HMGA1, TNK1, CIITA, EIF3E, DCD, SDHA, JAK2, TBP, VTI1A, PTPRB, DNM2, CEP43, SOX2, EPS15, TBL1X, FAM131B, MAML2, HLF, PSD, BTK, AR, MSN, TCF7L2, BRIP1, STAT5B, FOXO3, TNC, EIF1, DCAF12, TPM4, TRIM33, CNTRL, ALB, HOXA11, PPARG, CREB3, RAD51B, B2M, BLM, NONO, SF1, FUS, SPOP, ERCC2, RAP1GDS1, MYC, SMARCA4, TNFRSF17, EBF1, MSH2, NFKB2, MYH11, BCOR, CHD4, FCGR2B, TAF15, PTPN6, PRKAR1A, SFPQ, ABL1, MPL, IKBKB, MYH1, TP53, BCL9L, ELF3, ARAF, PIK3CA, YWHAE, SMARCB1, RUNX1T1, ARID1A, EN1, AXIN2, TSC1, ZRSR2, CD2, MALT1, JAZF1, CYP2C8, TH, CCR4, KLF6, MED1, TRIM27, DNAJB1, F3, TAL1, CSF1, H3-3B, MYH9, THRAP3, PAX5, BCORL1, FOXL2, CRTC3, RGPD3, TCEA1, FAM47C, ERCC5, CCND2, BCL11A, KEAP1, TAL2, MDM4, NTHL1, CCDC6, CACNA1D, RGS7, SLC45A3, RNF213, SH2B3, C6, HNRNPA2B1, CYSLTR2, SDHC, RNF2, BRAF, TSC2, KMT2C, KAT6B, LZTR1, SI, QKI, PHF6, MYCL, CBFA2T3, HOXA9, LYL1, EIF1AX, CANT1, CD79B, RARA, MT2A, CHD7, PDCD1, AKT2, PF4, CDH11, TNFAIP3, FBXO11, CTNND1, KTN1, FBXW7, BARD1, MAPK1, BCL7A, RHOH, EXT1, RDM1, EPHA3, CTNNA2, PAFAH1B2, CCND3, PMS2, CNOT3, PIM1, HOXA13, CDK6, HOXD1, EPHA7, ZNF2, STAT3, HIF1A, POLQ, ALDH2, SDHAF2, PAX8, FLCN, KAT6A, CRNKL1, LRP1, CHEK2, ECT2, ISX, CDC73, CHST1, KNSTRN, EZH2, NUTM2B, FLNA, ATP1A1, CASP8, NSD3, LCK, XPC, FIP1L1, ATIC, LIFR, TLX3, BUB1B, VAV1, FBL, FUBP1, HMGA2, NFE2, MMUT, YOD1, SP1, MYOD1, CBLB, RUNX1, CDH17, AK1, LMNA, MTOR, PCM1, DAXX, CSMD3, IST1, BCLAF1, CCNB1IP1, PABPC1, MTA1, NUMA1, DICER1, C3, CLIP1, APOBEC3B, IRF4, TCF3, CD7, P2RY8, PTK6, AXIN1, DUX4, RPN1, TNFRSF14, IK, MB21D2, PAX7, ALK, POLG, GPC3, NCOR2, MAL, KMT2A, SETD2, PPP2R1A, AFF1, MNX1, CD79A, IL7, AK2, PRKACA, BTG1, RPL22, STAT6, CARS1, SSX4, HOXA1, CNTNAP2, TAF1, NAB2, A1CF, BCL3, RAF1, CREB3L1, HSP90AB1, COL3A1, KIAA1549, CREB1, ERBB2, CSF3, MAP2K4, VHL, CDKN2A, PIK3CB, SFRP4, RALGDS, AFDN, KNL1, TRRAP, POU2AF1, ZNRF3, NUTM1, CRTC1, BRCA2, PRCC, CD74, CD209, CSF1R, KAT7, PSIP1, SHTN1, PTPN13, PC, CA2, NOTCH1, FAT4, TP63, RCE1, AKT1, SRSF3, SOCS1, SPEN, DDX6, PARG, TERT, NCOR1, ZNF429, MAFB, CDKN2C, DDX10, BUB1, SF3B1, KCNJ5, MAP2, EZR, ACSL6, GC, PTPN11, WIF1, OTC, HLA-A, S100A7, SETBP1, CREBBP, GOPC, CDC6, ATM, PRDM2, GNAS, EXT2, ARHGAP26, CDK12, FGFR3, NSD2, FST, ROBO2, MB, NTRK1, GK, ERCC3, CDH1, SMARCE1, CALR, ARHGEF12, PTPRT, PTPRK, AK3, GMPS, EGFR, STIL, TFEB, ERC1, NRAS, CD27, TLX1, CXCR4, ECT2L, KMT2D, H3C2, DROSHA, PPFIBP1, LAT, CREB3L2, MEN1, ZNF384, NBEA, TRIM24, LIF, TRIP11, RPL5, MAF, NOTCH2, PIK3R1, EED, PRPF4, PDE4DIP, ARHGAP5, THRA, NFE2L2, HMGN2, SUFU, SIRPA, EBP, TFG, CBL, ASXL1, MLLT3, ESR1, ID2, DDIT3, PDC, RAD21, PALB2, CCR7, IDH1, ETV1, FOXO4, FH, NCOA4, NFIB, IL6ST, MAP2K2, SS18L1, C7, TCP1, TEC, ID1, RHO, PHOX2B, ARNT, BMP5, KDM5C, CSF3R, NCOA2, GRIN2A, CRLF2, HIP1, BIRC6, POLE, F2, IKZF1, USP8, HOOK3, ELN, NACA, REL, CR1, CUX1, OXR1, HEY1, KDR, PRKCB, SMAD4, FGFR2, FAT3, SP9, CDKN1B, SBDS, MLLT1, HOXD11, TFPT, RSF1, TFRC, PCBP1, MYCN, TG, BMPR1A, RCC2, ZNF331, SMAD2, ATR, WWTR1, SS18, HSP90AA1, GATA3, FAH, TRIM3, CDKN1A, PMS1, DCT, XPA, PRRX1, CHD2, MLF1, COA1, MYB, MAX, XPO1, CDC7, GATA1, FNBP1, ABL2, APOB, WAS, RIN2, HOXD13, CD28, SRSF2, PRF1, PPP6C, CEP89, CLTC, ATP2B3, CDK4, MET, TRAF7, MSI2, ACVR2A, MT3, ETV4, TET1, KLF4, C5, UTY, PAX3, DGCR8, ARID1B, JAK3, HRAS, FGFR4, KDM6A, FGFR1, SSX1, PER1, CDK1, NUTM2A, MUC1, RSPO2, RD3, ZNF19, IL21, ASPSCR1, COA4, ELL, EGF, GAS7, RLF, LSM14A, BIRC3, BCL2L12, NKX2-1, KIF5B, KIT, AKT3, BCL2L1, TOP1, BRCA1, PICALM, ARC, RB1, SP8, WNK2, MSH6, DRG1, STAG2, NRG1, FANCD2, SDC4, RBM15, CCNE1, RET, DNMT3A, NTRK3, TRIM2, SALL4, SLC34A2, EIF4A2, PRDM1, NCKIPSD, SMO, PDCD1LG2, LRIG3, GLI1, DCTN1, CHCHD7, BRD3, NIN, TMPRSS2, CCND1, CEBPA, RAC1, FANCE, NF1, WRN, TBL1XR1, NFKBIE, CTNNB1, FANCC, MUTYH, BCR, ATF1, KL, FOXP1, COX6C, MAP3K1, DDX3X, CHIC2, FBLN2, FHIT, SKI, PTPRC, ZMYM3, DDX1, NF2, PRPF40B, NUP98, CTNND2, AFF3, BCL2, NT5C2, SSX2, NFATC2, USP6, ZNF521, ZEB1, ERCC4, MGA, CER1, ASXL2, KRAS, SYK, F7, RAN, POU5F1, BCL11B, ITK, ELK4, NSD1, SGK1, TFE3, RANBP2
Column: 41525_2021_229_MOESM2_ESM.xlsx-Supplementary_Data_1o-Unnamed_3
Caption: Table **1**  Supplementary Data 1

Genes (791): POLQ, NDRG1, PPP6C, ELF4, HIP1, GPHN, FAM131B, TNFRSF17, LARP4, TGFBR2, NIN, SUFU, BCL2L12, LIFR, EPHA3, STRN, CDC73, ALDH2, CCR4, SDHA, CA4, TG, IL7R, PMS1, HOXD11, PABPC1, MUC1, SDHB, DCAF12, CANT1, ERCC4, SHTN1, SEPTIN6, EZR, CASP8, MLH1, NCKIPSD, FAS, ARHGEF1, RAF1, STAG1, TRIM33, IL6, TOP1, MMUT, TERT, PTPN11, CNOT3, CBLB, COL1A1, JAK2, LIF, PARG, MSH6, TP63, PREX2, HOOK3, RECQL, TFG, C6, RPL22, FANCF, HOXC13, NAB2, CDK6, PRCC, ATP2B3, HOXA9, ARID2, RNF2, PRPF4, BCL9, FBXW7, KLK2, CCNE1, LEF1, CHST11, LMO1, ZNF384, HOXC11, ZNRF3, CD74, CCNB1, GK, PTCH1, F7, MAP2K2, KCNJ5, DCT, SOX2, UTY, BMP5, NUTM1, SMARCB1, MAX, CD79A, CEP89, LASP1, MYO5A, GPC3, TNK1, MAP2K4, CSMD3, NUP98, SMAD4, BTK, SPECC1, FBL, POLE, OXR1, TBX3, PDE4D, F2, EBF1, ZNF2, GATA1, TSC1, FANCD2, YWHAE, PIK3CB, DICER1, ZEB1, CLP1, SP9, CDC7, ABI1, NF2, DDX3X, TNFAIP3, ACSL6, CA1, CUL3, CTNND1, DDX6, ERCC2, MAF, BRCA1, FKBP9, OMD, GAS7, PRDM16, BCL2L1, CCND3, UBR5, CHEK2, DDX1, ITK, NCOR2, FH, HERPUD1, ECT2L, PF4, ATR, ROBO2, NT5C2, TCEA1, PTPRC, KIT, NSD2, CUX1, BCL11B, SFRP4, PRPF40B, CLTC, ARHGEF12, RUNX1T1, RCC2, PLAG1, BCL6, S100A7, MUC16, GATA2, PRF1, ELN, H4C9, XPO1, EIF4A2, DCTN1, POLD1, PALB2, FAT4, HOXA13, NSD1, AKAP9, LCP1, CHD4, F12, PER1, LPP, MN1, NRG1, SALL4, PDCD1, WWTR1, SKI, RP1, RBM15, SMARCE1, AK1, TAF15, CBFA2T3, SP6, HNF1A, CDX2, ARID1B, NCOR1, RGS7, UBP1, CTCF, APOBEC3B, PBRM1, MB21D2, TRRAP, THRA, HR, PWWP2A, TFEB, CCDC6, SEPTIN5, PTPRK, FAM135B, FOXP1, KIAA1549, FGFR3, MPL, MET, BRAF, ZNF3, BUB1B, MED1, RECQL4, FAT3, OLIG2, LMNA, CSF3R, PPFIBP1, DDX10, TBL1X, WWP2, RARA, CHD2, CRTC3, SF1, CD7, AIP, ELK4, PMS2, CDKN1A, AFF4, FGFR2, FSTL3, C2, LRP1, CACNA1D, BCOR, CREB3L2, C5, ALB, ZRSR2, ARHGAP5, MALT1, CDH17, ATIC, HOXD1, RAD51, APOB, FOXL2, MYC, MDM4, FOXR1, C3, MYH11, FGFR4, LRIG3, HOXA1, IK, JAK1, DROSHA, FAH, XPC, CDK12, NKX2-1, ZNF429, CTNND2, GOPC, ERCC3, WRN, CDH10, FUBP1, MAFB, BTG1, EP300, EIF3E, IRS4, TAF1, MRTFA, FEN1, FLI1, NRAS, MECOM, SETD2, KLF6, JUN, USP8, F3, EXT1, NTRK3, FBXO11, MAML2, HSP90AB1, ZNF479, KAT7, ASPSCR1, SIRPA, GATA3, ETV5, KAT6A, EML4, ETV4, CCND2, NFKB2, ECT2, POLG, NFKBIE, GOLGA5, ERBB2, ATRX, RHO, WAS, YOD1, MAPK1, CREB3, KDM5C, AFF1, NPM1, ROS1, BCORL1, BRD4, PTEN, NCOA1, SP8, A1CF, SRSF2, ESR1, MSI2, ISX, HLA-A, RBM10, POU5F1, BRD3, CRTC1, ARNT, FCGR2B, MLLT10, SRC, FAT1, AXIN1, PTPRB, TFPT, LRP1B, DEK, PDGFRB, CAMTA1, BIRC3, NUMA1, ACKR3, AR, ZCCHC8, EPS15, SETBP1, TAT, GLI1, MLLT1, MLLT3, TET2, F5, SS18, PICALM, NCOA2, NTHL1, RNF4, TSC2, SPEN, DNMT3A, CNBP, ZNF521, MLLT11, DDB2, BARD1, FOXO1, CCNC, TBXT, HOXA11, IDH1, RNF213, MUTYH, PTPN6, TK1, FGFR1, VAV1, ATF1, CDK1, FOXA1, STIL, ACVR1, CDKN1B, NR4A3, NOTCH2, MYCL, FHIT, HOXD13, PTPRT, IL6ST, SMC1A, CDK4, LYL1, PML, SRSF3, RAD21, SDHAF2, GNAQ, PSIP1, SRGAP3, SMAD2, CDC6, ELF3, FIP1L1, C7, H3-3B, BAP1, SMAD3, SET, PSD, BLM, KTN1, EPAS1, CRLF2, H3-3A, PLCG1, SP1, CCND1, SMO, BCR, MTA1, SDHC, POU2AF1, MAP3K13, FLCN, FOXO4, ASXL1, TRIM24, MYB, TCF12, FUS, COL2A1, RNF43, CD274, BCL10, CTNNB1, EPHA7, ZBTB16, TRAF7, CD2, PDGFRA, CP, MAP3K1, JAZF1, RPN1, MITF, RANBP2, RPL10, WT1, PHOX2B, CD79B, CDH11, FANCG, AMT, RAD51B, LARP4B, PAX8, CREB3L1, TSHR, ETNK1, RABEP1, FANCC, NBEA, PIK3CA, CNTRL, EN1, ZNF19, MUC4, MSN, IKZF1, RIN2, FANCA, MGA, CARD11, CS, MTOR, PIM1, PAX3, HLF, OTC, TF, MSH2, ARC, KNSTRN, ERC1, RCE1, FLT3, AXIN2, CRNKL1, CREBBP, CD28, LHFPL6, NFE2, CNTNAP2, SLC45A3, MYCN, KRAS, DNAJB1, CREB1, IRF4, CLTCL1, CA2, MYOD1, PPP2R1A, CDH1, ASXL2, SF3B1, FAM47C, MAP2, NUP214, ATM, MAP2K1, RSPO3, TFE3, ERBB3, STAT3, NSD3, MDM2, CYP2C8, HRAS, SFPQ, RLF, BCLAF1, CEP43, NTRK1, BCL11A, BRCA2, SND1, ACVR2A, TRIM3, ATP1A1, SSX4, RET, CARS1, CALR, CHST1, SH2B3, CD27, RDM1, STAG2, IKBKB, THRAP3, EGFR, PRKAR1A, TCP1, PTK6, KAT6B, SEPTIN9, RMI2, SYK, CYSLTR2, AK3, CDKN2A, ITGAV, P2RY8, TLX3, MYH1, SMARCA4, EXT2, PDC, TEC, RAP1GDS1, EWSR1, STK11, AKT1, CBFB, EGF, LZTR1, PRRX1, FES, ARHGAP26, MAL, RAN, ETV1, ANK1, RPL5, PRDM2, DDR2, BIRC6, RSPO2, POT1, TRIP11, ABL1, CTNNA2, SH3GL1, ARAF, TFRC, CHIC2, TNFRSF14, AFDN, BMPR1A, ALK, KDR, IL21R, FBLN2, MNX1, SMARCD1, HEY1, ETV6, PAX7, APC, CHD7, NOTCH1, AK2, PBX1, ZFHX3, COA4, TCF3, TNC, IDH2, NFE2L2, PTPN1, CSF1R, NBN, WDCP, PRKACA, FLNA, FANCE, SI, DCD, WNK2, MED12, GRM3, NT5C, MEN1, CDKN2C, TBL1XR1, GNAS, HIF1A, KIF5B, BRIP1, MLLT6, PCM1, PPM1D, SUZ12, ZBTB1, PTPN13, ERG, IST1, PIERCE2, RD3, AMER1, KMT2A, LMO2, HNRNPA2B1, QKI, TRIM27, FEV, NF1, GC, AKT2, FST, TMEM127, RHOH, ERCC5, PAX5, DGCR8, H3C2, ABL2, FNBP1, CYLD, KL, SLC34A2, HIC2, USP6, TNF, LAT, RGPD3, KDM5A, EZH2, RB1, STAT6, XPA, LCK, HSP90AA1, LSM1, BCL3, AKT3, CER1, MLF1, SGK1, CLIP1, ERBB4, DDX5, TCF7, PPARG, TPR, PDCD1LG2, SS18L1, WIF1, PRDM1, CNBD1, TENT5C, PHF6, TBP, STAT5B, JAK3, FCRL4, BUB1, FLT4, TET1, DCC, ELL, BCL2, PC, RHOA, NUTM2A, TAL1, CEBPA, TMPRSS2, KDSR, RALGDS, IL2, CSF1, KLF4, CIC, ZNF331, DCAF12L2, LSM14A, TCF7L2, CR1, TP53, PDGFB, CBL, KEAP1, TLX1, KMT2C, NFATC2, FOXO3, CCR7, REL, KDM6A, PIK3R1, KNL1, PDE4DIP, VTI1A, GRIN2A, CIITA, MYH9, MB, TNN, KMT2D, SPOP, TH, TPM3, CBLC, PCBP1, NFIB, DAXX, GNA11, RAC1, TRIM2, DNM2, NCOA4, ARID1A, AFF3, ZMYM3, DRG1, ACSL3, NONO, RSF1, EED, PRKCB, COL3A1, NUTM2B, TPM4, BCL9L, SOCS1
Column: 41525_2021_229_MOESM2_ESM.xlsx-Supplementary_Data_1o-Unnamed_6
Caption: Table **1**  Supplementary Data 1

Genes (786): PER1, PSIP1, SFPQ, SUZ12, KDSR, ZBTB16, HLA-A, POLD1, RNF213, PTEN, BCL11A, ZRSR2, WAS, RPL5, NACA, BRD4, PDGFRA, IKZF1, SDHA, GPHN, PBX1, CD79A, FOXO1, ITK, NR4A3, GATA1, JAK3, DNMT3A, MUC16, KDM5A, NRAS, TK1, SP9, ROS1, CBFB, POLE, PTPRT, USP6, ACSL3, SRGAP3, MDM2, JAK1, ERCC2, EGFR, SET, ACVR1, HLF, MGA, RDM1, DNM2, ERCC4, DROSHA, AFF4, GNA11, LPP, RAN, IL7R, CACNA1D, MN1, NCOR1, SMARCD1, POT1, FOXO4, FAT1, THRA, AKAP9, PMS1, FSTL3, CTCF, IL6ST, TBL1XR1, CREB3L2, NFIB, PDGFRB, PIERCE2, GATA3, MEN1, CLTC, NOTCH1, TFRC, TPR, ASPSCR1, ELN, STAT5B, GOPC, PAFAH1B2, FANCG, DDR2, FLCN, P2RY8, SH3GL1, DCAF12, DUX4, TNFAIP3, HMGN2, CUX1, BRAF, CDK6, ANK1, SMARCA4, HOXC13, SSX4, BARD1, EIF1AX, TRIM27, KDR, ZCCHC8, EPAS1, SYK, PARG, DEK, PRPF4, KIF5B, ZEB1, HMGA2, ABL2, CTNNB1, MAP2K2, PAX5, CREBBP, PRKAR1A, ERBB3, ALDH2, PRKACA, EML4, EED, C3, RABEP1, KMT2A, RECQL4, NOTCH2, POU5F1, ZNRF3, CBL, STK11, BRCA2, PAX7, GRIN2A, F7, MALT1, CA2, TAF1, SDHD, LARP4, MMUT, HOOK3, KLK2, KLF4, SS18, ATP1A1, WIF1, TRIM2, ETNK1, FAH, ATIC, UBR5, PTPRK, CIITA, PDGFB, MYH1, CDH1, NIN, EPHA3, BRCA1, BCOR, PIK3CB, CYLD, WRN, FGFR4, ERC1, PDC, SSX1, NCOA4, RARA, CANT1, TOP1, KRAS, LSM14A, TNFRSF14, NFE2L2, NUTM1, MAX, STAT3, PDE4DIP, CRTC1, MAL, BRD3, OTC, SBDS, MYB, RGPD3, TET2, NUP98, STAG1, ZNF19, PRDM2, RCE1, CLIP1, CBLB, PSD, THRAP3, AR, TGFBR2, MECOM, RPL10, CD74, PREX2, CD7, ZMYM3, MDM4, CR1, CBFA2T3, PTK6, SS18L1, MLH1, PTPRB, PBRM1, DCC, H3-3A, KNL1, KEAP1, ETV1, TAF15, SMARCE1, COA1, HIF1A, FUS, BRIP1, EXT2, CCND1, ATF1, BCL2, GNAQ, TFE3, FOXP1, NONO, TNN, AFDN, TH, SDC4, RIN2, MYO5A, PTPN13, ASXL1, PABPC1, POLG, CBLC, TBL1X, MPL, F2, CTNND1, CER1, F12, BUB1, PAX3, ZBTB1, EIF1, KLF6, IL2, ERBB4, CS, ELF3, KTN1, FLT3, ATM, KNSTRN, ESR1, MYCL, GNAS, WDCP, BLM, LZTR1, AMER1, PRF1, BMPR1A, CIC, CDKN2C, CARS1, CARD11, NUMA1, BTG1, CNTRL, REL, RPL22, PLAG1, MAML2, IRF4, FH, TERT, SF3B1, ERBB2, NF2, PTPN11, FLNA, ABI1, SRC, ARHGEF1, ITGAV, FHIT, LASP1, CAMTA1, ACSL6, NUP214, EPHA7, MRTFA, DDX10, LARP4B, AKT3, CNTNAP2, MUC1, CCND2, BAP1, DDB2, NFE2, APOB, CD28, MB, TRIM33, TPM4, NTHL1, TRRAP, CSMD3, PICALM, TCL1A, FBLN2, ZFHX3, LRP1B, PLCG1, TG, F5, ETV5, COL2A1, FKBP9, SMAD4, F3, PML, EPS15, CCNB1, BCL7A, CSF3, STIL, BTK, HMGA1, EZH2, CREB3L1, GMPS, TNF, C6, RAC1, ID3, EGF, TSC1, QKI, EIF3E, CNOT3, FAM135B, LRP1, SRSF3, TCEA1, CCDC6, LMNA, ARID2, VHL, TCF3, MSN, PDCD1LG2, LCK, MNX1, LSM1, AFF3, RAD51B, SALL4, RLF, USP8, RMI2, SEPTIN9, FLI1, AKT2, MYH9, FANCD2, TMEM127, FES, SP8, TCF7L2, MAP2K1, SIRPA, GK, PIK3CA, AKT1, NCKIPSD, CTNND2, NTRK3, HIP1, SDHB, MAP2K4, RALGDS, SHTN1, MTA1, GRM3, POU2AF1, CDH17, AK3, MAP2, CNBD1, NAB2, NFATC2, NTRK1, IKBKB, CTNNA2, SMAD2, FGFR1, CDH10, RHOA, CDC7, NUTM2A, XPA, OXR1, HOXC11, BCL2L1, HRAS, ZNF521, XPC, TET1, EZR, ATR, MSH6, KAT6B, RGS7, CCNE1, SEPTIN5, TLX1, PPP6C, AXIN2, RBM15, ABL1, ZNF384, KIT, RAD51, RHO, ETV6, ARAF, BCL9, CRTC3, SMO, ROBO2, RSPO3, CHST11, MLLT6, SPOP, FAM131B, A1CF, KL, WT1, FAT4, ACVR2A, ZNF479, ZNF429, LIF, TCF7, HOXD13, FANCE, AK1, FOXR1, JAZF1, GPC3, STRN, MET, BCL6, CYP2C8, HOXA11, LRIG3, MTCP1, DICER1, VAV1, ASXL2, EP300, MSH2, PRKCB, CHD4, PDE4D, ATRX, SFRP4, TP53, NF1, GATA2, BCL2L12, IL7, TNFRSF17, DCTN1, PTCH1, ATP2B3, MAP3K1, SSX2, MLLT3, PPFIBP1, MUC4, C7, CCNB1IP1, RAP1GDS1, MYH11, CHIC2, LIFR, IL21R, NSD3, HSP90AB1, CEP43, DDX6, SI, NBN, CCNC, BIRC3, MUTYH, MB21D2, RBM10, CSF1R, CHEK2, PIK3R1, ZNF2, CHD7, PRDM16, MYD88, ALB, MLF1, PWWP2A, YOD1, PHOX2B, HIC2, AIP, RP1, RCC2, SH2B3, CRNKL1, UBP1, NCOA1, CDK12, AMT, PMS2, C5, TMPRSS2, CRLF2, CDC6, CD79B, ZNF3, FBL, CREB1, SETBP1, PRDM1, DDX5, ELF4, FNBP1, IL6, BUB1B, HR, STAT6, FIP1L1, COL1A1, PTPN6, CDKN1A, CXCR4, ZNF331, NRG1, PPM1D, LMO1, RET, XPO1, VTI1A, ID2, WWTR1, SGK1, BCL10, ALK, FANCC, IL21, CDKN2A, CHD2, FANCA, MED1, SND1, SPEN, GC, BCL3, FST, MITF, ELK4, TBP, RAF1, TAL1, CA1, AK2, BIRC6, FIBP, FGFR2, NFKBIE, DDIT3, RECQL, RNF43, CDC73, TCF12, FAT3, SMC1A, TAT, SETD2, NSD1, AFF1, HERPUD1, SLC34A2, CLP1, MYOD1, LHFPL6, FUBP1, CDK1, ARHGAP26, ERCC3, BCLAF1, KCNJ5, HOXA13, TNC, HEY1, TP63, YWHAE, MSI2, TPM3, RNF2, KMT2C, COL3A1, BCR, TFG, MLLT10, CDX2, ECT2L, FBXO11, FAS, RD3, RNF4, NCOR2, SDHC, PPP2R1A, CDK4, KMT2D, PTPRC, TRAF7, RUNX1, HNRNPA2B1, DRG1, NT5C2, FLT4, APOBEC3B, GLI1, CREB3, IK, SF1, PTPN1, CUL3, MAPK1, KAT7, SP1, SKI, NCOA2, PRCC, DCD, MYC, WNK2, CEP89, RPN1, ARHGEF12, BMP5, UTY, TRIM3, LEF1, WWP2, CSF3R, ISX, JAK2, PRRX1, APC, IST1, TFEB, RANBP2, POLQ, LMO2, CDH11, GAS7, NDRG1, RUNX1T1, ECT2, CSF1, RB1, CD27, ARNT, ARID1B, DGCR8, CLTCL1, MT3, IDH2, SPECC1, CDKN1B, EWSR1, FEV, MTOR, TEC, TRIP11, HOXD1, CD2, PDCD1, KIAA1549, SUFU, HNF1A, RSF1, NSD2, CD274, SMAD3, CNBP, EIF4A2, PPARG, AXIN1, FOXO3, EBF1, B2M, GOLGA5, PAX8, TFPT, TBXT, NPM1, MED12, PC, MLLT1, TNK1, SLC45A3, TSC2, IDH1, S100A7, PHF6, MAP3K13, NUTM2B, CCND3, EBP, TF, DDX3X, RSPO2, DAXX, EXT1, BCL9L, ARID1A, ARHGAP5, STAG2, RAD21, SMARCB1, TSHR, DCT, FCRL4, CALR, COX6C, LCP1, KAT6A, CD209, DDX1, FBXW7, TBX3, TCP1, DNAJB1, BCL11B, PALB2, ETV4, NFKB2, PIM1, TRIM24, PRPF40B, CA4, PCM1, SEPTIN6, KDM5C, FGFR3, BCORL1, KDM6A, ERG, NBEA, LAT, PF4, ELL, CHCHD7, FCGR2B, ERCC5, HSP90AA1, CASP8, CP, CCR7
Column: 41525_2021_229_MOESM2_ESM.xlsx-Supplementary_Data_1o-Unnamed_9
Caption: Table **1**  Supplementary Data 1

Genes (567): AK3, NBEA, FCRL4, NCOA4, KLK2, CBLB, MAP2K4, ZNF521, RALGDS, ARID2, ATRX, PPP6C, PRRX1, AKAP9, SPEN, DCTN1, EGFR, H3-3A, AKT3, PHOX2B, TRIM2, HMGA2, TCEA1, DGCR8, IST1, MAML2, JAK3, NF1, PRDM16, MSN, RNF43, MAP3K13, ITK, AMER1, CD27, STAG1, PRKAR1A, TRIM3, SP6, CEBPA, PDE4DIP, MN1, KTN1, FOXO3, ARC, JAK2, TFEB, TBX3, LMO1, MAP2, FANCF, F7, SMARCD1, MUC16, MYCN, AXIN2, NCOA1, MAL, MYB, CTNNA2, BCL7A, FLI1, TCF3, EPHA3, ATM, ACKR3, FANCC, LPP, CRTC3, TET1, BCLAF1, CIITA, FUS, KAT6B, PTK6, SRGAP3, COL1A1, IL21, NSD1, HERPUD1, DNAJB1, AR, LMO2, LARP4, TAL1, DCC, MYH9, NPM1, FOXA1, RMI2, TENT5C, FANCA, GC, BCORL1, MLLT1, SMAD2, CBFA2T3, QKI, MT3, KLF6, BCL6, CTNND2, LIFR, SFPQ, CLTC, EN1, TBL1X, PDCD1, MUC4, TP63, AKT2, CSMD3, BRD3, ABL1, FEN1, BRCA1, NUMA1, CHST1, AFF4, GPHN, SIRPA, CBFB, RAD51B, PIK3R1, WT1, KL, PREX2, PRDM1, TMEM127, RAD21, PTCH1, CHD4, SDHA, PIK3CA, CDKN1B, TRIP11, MAF, NCKIPSD, CDC73, KDR, JUN, SH2B3, NF2, KMT2D, KDM5C, EIF1, RGPD3, HOOK3, ZNF3, ECT2, AFF3, CUX1, JAZF1, HIP1, RSPO2, BMP5, PAX8, FGFR4, LHFPL6, BMPR1A, DDX3X, RAC1, BCL10, XPA, DDX10, HOXA1, MLH1, ATP2B3, BARD1, AFF1, PLAG1, PLCG1, HEY1, CDK1, STAT3, EED, SOX2, MAP3K1, DNM2, FGFR3, FBXW7, STIL, ETV1, ARHGAP26, PAFAH1B2, ARHGAP5, FANCD2, SP8, A1CF, CYP2C8, ACVR2A, HIC2, HIF1A, KAT6A, ESR1, FAT1, MLLT6, RHOA, NUTM2B, USP6, PTPN13, PDGFB, HOXA11, ZBTB1, CTCF, CDH11, KAT7, EWSR1, GATA2, CXCR4, PSIP1, RNF2, KDM5A, CCNB1IP1, BCOR, CDKN2A, CUL3, NUTM2A, WWTR1, EIF1AX, ERC1, COA4, CD79B, THRAP3, ELN, PRPF4, MLLT11, SDHB, MB21D2, SET, CD209, ELL, PTPN1, TCF7, CACNA1D, MET, FGFR1, PTPRT, SMAD4, CREBBP, PABPC1, RBM10, IKZF1, PDE4D, PHF6, BIRC6, CSF3, BAP1, FLT3, ARID1A, UBP1, OLIG2, TNK1, GPC3, PBX1, IL21R, CREB3L2, KNSTRN, NR4A3, BRD4, PCBP1, ERBB4, NKX2-1, HOXD1, SS18, POLQ, GATA3, CCR7, PDGFRA, PER1, HLF, HLA-A, LMNA, ACSL6, CHIC2, TBL1XR1, HOXA13, ANK1, XPO1, RCE1, NOTCH2, CCR4, TSC1, DNMT3A, ITGAV, COL2A1, FOXO4, ELF4, PTPRB, SMO, PRKACA, KIAA1549, FAM135B, MAPK1, HSP90AA1, MAP2K1, CCNC, ID2, PARG, CLTCL1, RET, RSPO3, JAK1, HOXC13, NUP98, RNF4, TFRC, CCNB1, ATF1, GK, DROSHA, PDCD1LG2, LARP4B, LASP1, YOD1, AXIN1, ABI1, CNTNAP2, CCND1, TEC, ERBB3, CHD2, PPFIBP1, SMARCB1, CCND2, CDK6, NFKBIE, SFRP4, DCT, BCL2, TCF12, ELF3, TPM3, ZNRF3, F5, MLLT10, CEP43, NRAS, YWHAE, CDH10, CYSLTR2, ROBO2, SMC1A, KMT2A, S100A7, RHOH, TMPRSS2, RB1, FOXP1, CDKN1A, BTG1, PAX5, GNA11, FLT4, ETV6, ALK, SUZ12, SEPTIN6, ERCC4, EXT1, RPN1, TCF7L2, EIF4A2, ASXL1, CNBP, MYO5A, GRM3, DCD, SMARCA4, CTNNB1, NFIB, PAX3, IL7R, KMT2C, EZR, KDM6A, ID1, ERCC3, CD274, ARID1B, PIM1, SLC45A3, SDHC, PDGFRB, CCND3, ERCC2, FNBP1, UBR5, CCDC6, ZCCHC8, MSH6, FOXL2, TG, CBL, PCM1, ETV4, KIT, MECOM, CSF1R, SF1, AK2, SRC, RABEP1, CSF1, CP, MDM2, HNRNPA2B1, C7, PSD, EP300, EBP, FAT4, C5, LSM1, ARNT, CDH1, EPHA7, SEPTIN9, HR, TF, PPP2R1A, FGFR2, FOXO1, SS18L1, RUNX1, PTPN11, CHEK2, ETV5, HSP90AB1, CCNE1, EIF3E, BCR, FST, SGK1, HMGA1, ZNF384, RUNX1T1, SKI, TFG, NTHL1, CARD11, MDM4, LSM14A, BCL9L, RCC2, EPS15, TOP1, VTI1A, IRF4, BTK, EBF1, ROS1, RAF1, HOXD11, RARA, APC, TNFRSF17, WDCP, PRDM2, WIF1, BRCA2, F3, HMGN2, ZBTB16, REL, PRF1, COL3A1, MT2A, NCOR2, EML4, SMARCE1, TRIM24, RBM15, PTEN, BCL11B, GAS7, ACVR1, ABL2, BCL3, NTRK3, CDX2, TBP, DICER1, GNAS, BUB1B, HOXC11, SLC34A2, TLX1, MGA, BCL11A, CREB3L1, SALL4, DCAF12, SRSF3, FUBP1, BCL9, PC, EPAS1, H4C9, MAX, CEP89, TFE3, TSC2, FKBP9, ARHGEF12, STAT5B, TRIM33, RGS7, SP9, POU5F1, CHD7, SMAD3, ID3, SPOP, MYH1, TBXT, WWP2, HOXA9, SSX1, P2RY8, DAXX, NONO, CER1, NRG1, MAFB, TPM4, CANT1, BCL2L1, SHTN1, NUP214, GMPS, KRAS, KDSR, TK1, NAB2, SDHD, H3-3B, TPR, FBLN2, LIF, XPC, ETNK1, ZFHX3, CAMTA1, RHO, CREB1, CD7, CTNND1, TGFBR2, MLLT3, BCL2L12, ZNF2, NOTCH1, ZEB1, FAM131B, CD28, KLF4, RIN2, LRP1B, OMD, GNAQ, RANBP2, ERBB2, GOPC, DCAF12L2, LCP1, THRA
Column: 41525_2021_229_MOESM2_ESM.xlsx-Supplementary_Data_1o-Unnamed_12
Caption: Table **1**  Supplementary Data 1

Paper: PMC8361094 (part 15 of 21)
